Paper: PMC13740307
Gene lists read by software from the paper's tables and supplementary files (Rummagene). Names were converted to human gene symbols, whatever the organism studied; row order is not kept.

Column: 42003_2026_10696_MOESM1_ESM.pdf-8-EFNB2
Genes (7): EFNB3, EPHB3, FEZ1, FEZ2, FOLR1, FOXG1, FYN

Column: 42003_2026_10696_MOESM1_ESM.pdf-8-DLG3
Genes (7): DLG4, DTNBP1, EFNB2, EFNB3, EGLN1, FAM81A, FYN

Column: 42003_2026_10696_MOESM1_ESM.pdf-8-DLG3_1
Genes (7): DLG4, EFNB2, EFNB3, EGLN1, GIT1, GRIN3A, GSG1L

Column: 42003_2026_10696_MOESM1_ESM.pdf-8-DLG4
Genes (7): DNM1, DSTN, EFNB2, EGLN1, ELAVL1, GSG1L, ITGB3

Column: 42003_2026_10696_MOESM1_ESM.pdf-9-B4GALT5
Genes (8): BOC, BORCS7, CDK5R1, EFNA1, EFNB2, EFNB3, EPHB3, FEZ1

Column: 42003_2026_10696_MOESM1_ESM.pdf-9-ACTN2; 42003_2026_10696_MOESM1_ESM.pdf-9-ACTN2_1
Genes (6): ASIC1, ASIC2, BCR, DCLK1, DLG3, DLG4

Column: 42003_2026_10696_MOESM1_ESM.pdf-9-ACTN2_2
Genes (6): ASIC1, BCR, CACNG4, DLG3, DLG4, DNM1

Column: 42003_2026_10696_MOESM1_ESM.pdf-10-EGLN1
Genes (20): GIT1, GRIN3A, GSG1L, INPP4A, LRFN2, NCK2, NEO1, NGFR, PENK, PHB2, PRICKLE1, RNF112, ROGDI, RPL7, RTN1, RTN4, SIGMAR1, SYNGAP1, SYNPO, SYT7

Column: 42003_2026_10696_MOESM1_ESM.pdf-10-EGLN1_1
Genes (20): ELAVL1, GSG1L, ITGB3, KCNJ11, KIF3B, MAPK14, MAPK3, MARK1, PCDH10, PHB2, PHF24, PPP3CC, PRICKLE1, PRKAR2B, PRMT8, RAB11A, RGS9, SHANK1, SIGMAR1, SPTB

Column: 42003_2026_10696_MOESM1_ESM.pdf-10-Unnamed_2
Genes (5): C1QC, C3, CX3CR1, ITGAM, TREM1

Column: 42003_2026_10696_MOESM3_ESM.xlsx-Figure_5-not_test_for_normality_due_to_low_sample_number_Use_nonparametric_Kruskal-Willis_test_with_Dunn_s_multiple_comparison_test
Genes (9): CCL2, CXCL10, IL10, IL6, MMP1, MMP3, MMP8, MMP9, TNF
